Paper: PMC11909984
Gene lists read by software from the paper's tables and supplementary files (Rummagene). Names were converted to human gene symbols, whatever the organism studied; row order is not kept.

Column: 12943_2025_2285_MOESM1_ESM.pdf-2-Gene_name
Genes (38): ADGRL2 C3 CCDC142 COL20A1 CSGALNACT1 CYP1A1 CYP1B1 DNAJB5 EFS ERP27 FAM209A FLVCR2 GLIPR1 GLIS3 GLP2R HMOX1 IL32 IL6 LCN2 MAN1A1 NCEH1 OLFML3 OSR1 PLA2G7 PLAU PSMA6 SECTM1 SLC40A1 SLCO2B1 SPARC STRADB TCN1 TFRC TIMM8B TP53I3 TRAK2 TRAPPC14 ZNF189

Column: 12943_2025_2285_MOESM1_ESM.pdf-3-FAM151B
Genes (41): ACTBL2 C1S CCDC107 CES1 CFL2 CXCL10 EPGN FGF11 FIGN FTH1 GPBAR1 H2BC5 HOXD8 HPD HRNR NABP1 NAIP NHLRC1 NICOL1 NPY4R PDCD1LG2 PLA2G2F PLA2G4F POLR2L PSG5 PSMB10 RBKS S100A9 SAA1 SCG5 SERPINB7 SPNS1 TCIM TEX19 TLCD1 TOMM40L TXNDC5 UQCC3 ZG16 ZNF367 ZNF778

Column: 12943_2025_2285_MOESM1_ESM.pdf-4-SHLD3
Genes (41): ACACB ADAD2 ADH7 ALDH3A1 ALPL AMMECR1 ANAPC13 ANGPT4 AOC1 ASNS BHLHE40 BLNK BPIFB2 CACNA1I CD164L2 CD74 CDH23 CEL CFAP74 CISD3 CLCA4 CLCNKB COL13A1 COL1A1 COL3A1 CPB1 CRNN CXCL14 DCN DENND6B DMBX1 DMTN DNAJC22 DSC3 EFEMP2 EGR1 ENTREP1 FABP5 FAM167B LOC102724594 SRXN1

Column: 12943_2025_2285_MOESM1_ESM.pdf-5-FAM229A
Genes (39): FIBCD1 FNDC11 FOXA3 FOXC2 GABRD GAL3ST4 GBP6 GCNT7 GPER1 HEY1 HLA-DRA HMCN2 HMGCS1 HSD17B7 HSF2BP IDI1 IL36A INSIG1 IRF5 IRX2 ITGB2 JCHAIN KCND1 KIF17 KLHL30 KLK13 KLK8 KRT13 KRT32 KRT4 KRT6C LBH LDLRAD1 LGALS9B LMNTD2 LONRF2 MAP2K6 MAP4K1 MAPK11

Column: 12943_2025_2285_MOESM1_ESM.pdf-6-MEIS1
Genes (41): MMP1 MMP10 MMP14 MNS1 MRAS MUC2 MUC21 MUC5B MYO7B NCF1 NCMAP NEIL2 NFATC3 NGFR NMB NNMT NPIPA9 NTNG2 NUAK1 OLFML2B PACS1 PADI1 PCSK9 PLCH2 PLPP7 PNPLA7 PSAPL1 PTGS1 RAB7B RASIP1 RGCC RGPD5 RTN4R RTN4RL1 S100A5 SCD SEC61G SEMA5B SERPINB13 SLC1A4 SMTNL1

Column: 12943_2025_2285_MOESM1_ESM.pdf-7-SNORC
Genes (15): SPDEF SPINK5 SPMAP2 STAT5A STOX1 STUM SYT8 TAL1 TMC8 TMEM81 TMPRSS11B TNFRSF18 TNNI2 UBE2N WFDC13
